Paper: PMC10055242 (part 1 of 3)
Source: Rummagene, which extracts columns of genes from supplementary tables. Genes are given as human symbols even where the study used another organism, and not in the table's order.

Column: media-5.csv--Antibody
Caption: and B cells were collected by fluorescence-activated cell sorting (BD FACSAria II) (Figure S1B, **Table S4**)
Genes (7): CD14, CD19, CD24, CD27, CD38, CD4, PTPRC

Column: media-4.xlsx-CD4_T_Cell_Signatures-Naive; media-4.xlsx-CD8_T_Cell_Signatures-Naive
Caption: MAF, and both scored highly for a Tfh cell gene signature (Figure 2C,D, S4C, **Table S3**)
Genes (185): AARS1, ABLIM1, ACER1, ACSS2, ACTN1, ADGRA3, AEBP1, AFF3, AGMAT, AIF1, AK5, ALS2CL, AMN1, APBA2, ARMCX2, ATM, BACH2, BEND5, BNIP3L, CAMK4, CCDC110, CCDC3, CD55, CD7, CD8B, CDCA7L, CENPV, CEP41, CERS6, CHI3L2, CHMP7, CHST2, CLCN5, CNKSR2, CRLF3, CRTC3, DACT1, DCAF16, DDR1, DENND2D, DEPDC7, DNHD1, DNMT3A, EDAR, EEF1G, EFNA1, ELFN2, ENOSF1, EPHA1, FAM117B, FBXL12, FCGRT, FCMR, FLNB, FOXP1, GAL3ST4, GGT7, GP5, GPRASP1, GRAP, H1-0, HIPK2, HIVEP1, IGF1R, IGIP, IL6ST, IPCEF1, ITGA6, KBTBD11, KLF7, KLHDC1, KLHL13, KLHL2, KLHL3, KPNA5, KRT18, KYAT1, LAGE3, LAMA5, LEF1, LRRN3, LTBP3, LZTS3, MAML2, MANSC1, ME3, MEF2A, MGA, MLLT3, MMAB, MPP1, MTHFD2L, MYB, NBEA, NDFIP1, NEMP1, NFKBIZ, NIPAL3, NOG, NPAS2, NUCB2, NUDT12, PADI4, PCED1B, PCSK5, PDE3B, PDE7A, PDE7B, PDE9A, PDK1, PHGDH, PIGL, PIK3CD, PIK3IP1, PITPNM2, PLAC8, PLAG1, PLXDC1, PRICKLE2, PRKCA, PRRT1, PRXL2A, RAB3GAP1, RAB43, RAPGEF6, RBM11, RBM27, RGS10, RIN3, ROBO3, RPS5, SATB1, SCARB1, SCML2, SERTAD2, SERTM1, SETD1B, SFMBT2, SFXN2, SLC12A6, SLC16A10, SLC25A37, SLC8B1, SNN, SNPH, SPTBN1, SREBF1, TAF4B, TARBP1, TBC1D32, TBL1X, TCF7, TECPR1, TET3, TGFBR2, TMEM245, TMEM272, TMEM41B, TOM1L2, TOP1MT, TPCN1, TRABD2A, TRMT13, TTC28, TTN, TUG1, UBE2B, UBE2E2, USP11, USP44, VNN2, ZBTB18, ZNF138, ZNF253, ZNF275, ZNF43, ZNF439, ZNF496, ZNF506, ZNF510, ZNF516, ZNF563, ZNF708, ZNF763, ZNF780B

Column: media-4.xlsx-CD4_T_Cell_Signatures-TCR; media-4.xlsx-CD8_T_Cell_Signatures-TCR
Caption: MAF, and both scored highly for a Tfh cell gene signature (Figure 2C,D, S4C, **Table S3**)
Genes (261): ABCD4, ABLIM1, ACSL6, ACVR1B, ADAT2, AGPAT4, AHR, AIG1, ALCAM, ANGPTL2, ANKRD50, ANXA7, AP5B1, APAF1, ARAP2, ARHGEF10, ARID5A, ARID5B, ARMCX6, ASB2, ATF6, ATP2B4, ATXN7L1, BATF, BCL2, BHLHE40, BICDL1, CALCRL, CALHM6, CAMK2D, CARHSP1, CASP6, CCL4, CCR7, CD247, CD40LG, CD48, CD53, CD9, CDK6, CDKN1A, CEBPB, CEMIP2, CENPI, CHD7, CHMP4B, CHST11, CHST2, CHSY1, CLIC4, CPD, CRABP2, CREM, CRYBG1, CSRNP1, CTLA4, CTSA, CXCL9, CXCR3, DAP, DDR1, DLG3, DOCK10, DOP1B, EEA1, EGLN3, EGR2, ELK1, ELL2, ELMOD2, ELOVL6, ENC1, ETV6, FAM241A, FBXO25, FES, FOSL1, FOSL2, FOXO1, FOXP3, FRAT2, FRMD4B, FURIN, GADD45G, GBP2, GBP3, GBP4, GBP5, GBP7, GCC1, GFI1, GGTA1, GIMAP4, GIMAP5, GIMAP8, GK, GLIPR2, GLRX, GPR146, GPR18, GPR68, GRAMD2B, GRHL1, GZMB, HCCS, HIF1A, HILPDA, HK1, HK2, HS3ST3B1, ICOS, ID2, IFNG, IGFBP4, IKZF4, IL10, IL10RA, IL12RB1, IL12RB2, IL18R1, IL18RAP, IL2, IL21, IL2RA, IL2RB, IL33R, IL6ST, IL7R, IQGAP2, IRF4, IRF8, IRGM, ITGB8, JAML, JUNB, KAT2B, KCNF1, KCTD12, KIF15, KLF6, KLHDC2, KLHL24, KLHL3, KLHL6, LANCL2, LBH, LDHD, LIF, LITAF, LMNB1, LPAR3, LPXN, LY6S, MAD2L1BP, MAF, MAFF, MALT1, MAP2K3, MAP3K8, MAPKBP1, MARCKS, MCTP2, METRN, MFHAS1, MICAL1, MLEC, MLLT11, MLLT3, MXD1, NEB, NFIL3, NKG7, NRP1, OAS2, OSBPL9, PARP14, PDE11A, PDE4B, PELI1, PGM2, PIP5K1B, PLA2G12A, PLAUR, PLSCR1, PML, POU6F1, PRAG1, PRDM1, PRELID2, PSMB9, PTGFRN, PTPN4, PXMP4, RAB11FIP1, RAB11FIP3, RAB20, RAMP3, RELL1, RETREG1, RGS1, RNASEL, RNF125, RNF149, RORA, RORC, RPS6KA3, RRAS2, RUNX2, S100A4, S100A6, SAMD4A, SAMHD1, SAT1, SATB1, SEMA7A, SERPINB9, SGK1, SIK3, SLAMF7, SLC2A1, SLC41A1, SLC66A2, SMAD3, SMIM3, SNTB2, SOCS1, SOCS3, SPRY1, SSH2, STAT2, STAT4, STK38L, SYDE2, SYTL3, TANC1, TAP1, TBKBP1, TBX21, TENT5A, TENT5C, TGM2, TIMP1, TIPARP, TMCC3, TMEM140, TMEM35A, TNFAIP8, TNFRSF4, TNIP3, TOLLIP, TOX2, TRAF4, TREML2, TRIB2, TRPS1, TWSG1, VPS54, YPEL5, ZBP1, ZEB1, ZEB2

Column: media-4.xlsx-CD4_T_Cell_Signatures-Effectorness; media-4.xlsx-CD8_T_Cell_Signatures-Effectorness
Caption: MAF, and both scored highly for a Tfh cell gene signature (Figure 2C,D, S4C, **Table S3**)
Genes (24): ACTB, CCL3, CCL4, CCL5, CSF2, CTSW, DRC9, EPAS1, GNLY, GZMA, GZMB, HLA-DPB1, HLA-DQA1, HLA-DRA, HLA-DRB1, HOPX, IFNG, LGMN, LMNA, NFKBIA, NKG7, STING1, TMEM273, TNFRSF18

Column: media-4.xlsx-CD4_T_Cell_Signatures-Cytotoxicity; media-4.xlsx-CD8_T_Cell_Signatures-Cytotoxicity
Caption: MAF, and both scored highly for a Tfh cell gene signature (Figure 2C,D, S4C, **Table S3**)
Genes (10): CD40LG, GNLY, GZMA, GZMB, GZMH, ITGAL, KLRB1, KLRG1, NKG7, PRF1

Column: media-4.xlsx-CD4_T_Cell_Signatures-ISG; media-4.xlsx-CD8_T_Cell_Signatures-ISG; media-4.xlsx-B_Cell_Signatures-ISG
Caption: MAF, and both scored highly for a Tfh cell gene signature (Figure 2C,D, S4C, **Table S3**)
Genes (108): ABCA1, ACTA2, ADAR, AIM2, APOL6, ASPRV1, BATF2, BST2, BTN3A1, CARD16, CCL8, CEACAM1, CHMP5, CMPK2, CPT1B, CXCL10, DDX60, DHRS9, DHX58, DYNLT1, EIF2AK2, FBXO6, GADD45B, GALM, GBP1, GBP2, GBP3, GBP4, GBP6, HELZ2, HERC5, HERC6, HES4, HSH2D, IDO1, IFI35, IFI44, IFI44L, IFIH1, IFIT1, IFIT2, IFIT3, IFIT5, IFITM1, IFITM3, IRF7, IRF9, ISG20, LAP3, LGALS9, LY6E, MOV10, MT1A, MX1, NBN, NCOA7, NMI, NT5C3A, OAS1, OAS2, OAS3, OASL, OTOF, PARP10, PARP12, PARP14, PARP9, PHF11, PSMB9, RBCK1, REC8, RHBDF2, RIGI, RNF213, RSAD2, SERPING1, SOCS1, SP100, SP110, SP140, SPATS2L, SRBD1, STAT1, STAT2, TAP1, TAP2, TCN2, TIMM10, TMEM140, TNFAIP6, TNFSF10, TRAFD1, TRANK1, TRIM21, TRIM22, TRIM38, TRIM5, TRIM56, TRIM6, TYMP, UBE2L6, UNC93B1, WARS1, XAF1, ZBP1, ZC3HAV1, ZNF684, ZNFX1

Column: media-4.xlsx-CD4_T_Cell_Signatures-Proliferation; media-4.xlsx-CD8_T_Cell_Signatures-Proliferation
Caption: MAF, and both scored highly for a Tfh cell gene signature (Figure 2C,D, S4C, **Table S3**)
Genes (52): ANLN, ASPM, BIRC5, CCNA2, CCNB1, CCNB2, CCND1, CD63, CDC20, CDCA8, CDKN3, CENPE, CENPF, CEP55, CKAP2L, DLGAP5, FOXM1, GTSE1, H1-2, H1-3, H1-4, H1-5, H2AC14, H2AZ1, H4C3, HJURP, HMGB1, HMGB2, HMMR, KIF11, KIF14, KIF15, KIF2C, LMNA, MCM3, MKI67, NCAPG, NUSAP1, PCLAF, PCNA, PLK1, PRC1, RRM2, SMC4, STMN1, TK1, TOP2A, TPX2, TUBA1B, TUBB, TYMS, UBE2C

Column: media-4.xlsx-CD4_T_Cell_Signatures-Th17
Caption: MAF, and both scored highly for a Tfh cell gene signature (Figure 2C,D, S4C, **Table S3**)
Genes (210): A1BG, ACAP1, ACTN4, ADAM12, ADPRH, AFDN, ALDOC, ALOX5AP, AMPD2, AMY2B, ANKS1B, ANO9, ANXA2, AP1G2, ARFGAP1, ARHGAP31, ATG2A, B3GNT5, B4GALT5, BAD, BCAT2, C2orf76, CAMTA1, CAPG, CCNG2, CCR6, CD109, CD58, CDC42BPB, CDCA7, CHN1, CKS2, CLDND1, CLU, CORO1B, CORO2A, CPNE7, CRIP1, CRIP2, CRY1, CSTPP1, CTLA4, CTSH, CTTNBP2NL, DECR2, DENND3, DGKA, DPM3, DSE, DUS3L, DUSP4, DYNLL1, DZIP3, EED, ELK3, EMP3, EPHB6, EVC2, EZH2, FAM13A, FAM241A, FAM53B, FAS, FLNA, FNBP1L, FOXP3, FRG1, FRY, FURIN, FUT7, GABBR1, GADD45GIP1, GLUL, GNA15, GNB2, GNRH1, GPR15, HDAC10, HK1, HLF, HPGD, HRH4, IL1R1, IL2RA, ILK, IMP4, INPP5F, ISG15, ISYNA1, JAKMIP1, JAKMIP2, JPT1, KATNAL1, KCNN4, KIFC2, LENG8, LGALS1, LGALS3, LMF2, LMNA, LMO4, LPAR6, LRP12, MAF, MAN1B1, MAP1S, MAP3K4, MAPK11, MCF2L2, MCRS1, METTL21A, MICAL2, MLF1, MOB2, MOSPD2, MRPL34, MRPL41, MVP, MYO18A, MYO1G, NBEAL2, NDUFA13, NDUFB7, NEDD4L, NIBAN1, NME6, NPDC1, NPHP4, NR1D1, OGG1, OPA3, OSBPL1A, PDCD5, PER3, PFKFB3, PFKL, PHLDA1, PHTF2, PIDD1, PLCD1, PLEC, PLEKHF1, PLEKHG1, PLP2, PNKP, POLR2L, POLR3K, PPARG, PPP1R14B, PROK2, PSMD4, PTPN13, RAB11FIP5, RABAC1, RAPH1, RARG, RCBTB2, RELT, RFXANK, RNF166, RNH1, ROGDI, RORA, RORC, RRP12, S100A11, S100A4, S100A6, SBF1, SDC4, SETD7, SH3TC1, SIGIRR, SOCS2, SOS1, SPATS2L, SPSB1, SSBP4, ST6GALNAC2, STX1A, SYNE3, SYNGR3, SYT11, TBC1D4, TBXAS1, TEC, TM9SF1, TMEM273, TMSB10, TNFRSF9, TOR1A, TRAPPC5, TRIM35, TRIM59, TSHZ2, TSPO, TTYH2, TYMP, USP46, VCL, VPS37C, WIPI1, WNT10A, XRCC3, ZBTB7B, ZC2HC1A, ZC3H12D, ZFYVE28, ZNF668, ZNRF1

Column: media-4.xlsx-CD4_T_Cell_Signatures-Tfh
Caption: MAF, and both scored highly for a Tfh cell gene signature (Figure 2C,D, S4C, **Table S3**)
Genes (224): ACTA2, ACTN1, AFF3, AGMAT, AIM2, AKAP13, ALDH5A1, ANKRD55, ANKS1B, ARHGAP10, ASAP1, ASB2, ASCL2, ATP6V1D, ATP9A, BATF, BAZ2B, BCAS4, BCAT1, BCL6, BIK, BTLA, CARHSP1, CASP9, CAV1, CBLB, CCDC50, CD200, CD38, CD79A, CDCA7, CDK5R1, CDK6, CDT1, CEBPA, CEMIP2, CHI3L2, CLINT1, COL6A3, CORO1B, CPA5, CTLA4, CTTN, CXCL13, CXCR4, CXCR5, CXXC5, DCUN1D3, DDIT4, DUSP2, DUSP6, EGR2, ELAPOR1, ERMP1, F2R, FAAH2, FABP5, FAM110A, FAM167A, FAM43A, FBLN7, FBXO33, FEN1, FHIP2A, FHL2, FKBP5, FYN, GADD45G, GAPDH, GFI1, GFOD1, GINS2, GK, GLCCI1, GNG4, GPR19, GRAMD2B, H1-0, H2BC5, HECW2, HES4, HES6, HIF1A, ICA1, ICOS, ID3, IFNAR2, IGFBP4, IKZF3, IL21, IL2RB, IL6R, INPP1, INSIG1, IRAG2, IRF4, ITM2A, JARID2, KCNK5, KIAA1671, KIFC1, KPNA2, LAG3, LAT, LBH, LGMN, LHFPL2, LIMS1, LIMS2, LRRC1, LTA, MAF, MAGEH1, MAPK6, MAPKAPK3, MBOAT1, MCM2, MERTK, MT1E, MTUS1, MYH10, MYL6B, MYO5A, NAB1, NAP1L4, NCALD, NDFIP2, NETO2, NFATC1, NMB, NR3C1, NUCB2, NUDT7, ODC1, ORMDL3, P2RX5, P2RY11, PAQR4, PCLAF, PCNA, PDCD1, PFKFB3, PHACTR2, PHGDH, PLCH2, POMT1, PON2, POU2AF1, PPP1CC, PPP1R16B, PPP2R5C, PRKCZ, PTPN11, PTPN13, PTPN2, PTPN7, PTTG1, PYHIN1, QPRT, RAB11FIP1, RAB27A, RAB37, RACGAP1, RDH10, RETREG1, RFC5, RILPL2, RNF19A, RPL39L, RYR1, SAT1, SCD, SCGB3A1, SELENON, SERPINE2, SERTAD2, SFXN1, SGCE, SGPP2, SH2D1A, SH3TC1, SHISA2, SIPA1L2, SIRPG, SLC25A46, SLC29A1, SLC7A5, SLC9A9, SMPDL3A, SOCS1, SPSB1, SRGN, SRPK2, SSH2, ST8SIA1, STX11, SYT11, TBC1D4, TENT5C, THADA, TIAM1, TIGIT, TJP2, TM2D3, TMEM64, TNFRSF18, TOGARAM2, TOX, TOX2, TP53INP1, TRAF3IP2, TRIB1, TRIB2, TRIM32, TRIM8, TSHR, TSPAN5, UBE2E3, UBE2G1, VOPP1, VWA5A, WSB2, ZFP91, ZFPM1

Column: media-4.xlsx-CD4_T_Cell_Signatures-Stemness; media-4.xlsx-CD8_T_Cell_Signatures-Stemness
Caption: MAF, and both scored highly for a Tfh cell gene signature (Figure 2C,D, S4C, **Table S3**)
Genes (83): ALPL, ANTXR2, ARL4C, ATR, BAALC, BASP1, BCL6, BUB1, CCR7, CCR9, CD27, CNMD, CRIPTO, DOCK9, DUSP9, EOMES, ESRRB, EVL, FAS, FGF2, FUT4, GZMK, HAND1, HESX1, IER3, IL2RB, IL7R, IRF4, IRF8, JARID2, KAT6A, KLF4, LDHA, LDHB, LDHC, LDHD, LPIN1, LY6E, LY6S, MAP3K8, MAPK12, MCM3AP, MCOLN2, MYC, NANOG, NCOR2, NR0B1, NR1D2, P2RY14, PAX6, PCGF2, PLEKHA5, POU5F1, POU6F1, PRKCE, REST, RIF1, RNF138, RRAS, SALL4, SATB1, SETBP1, SETDB1, SKIL, SMARCAD1, SOX2, SPON1, STAT3, TBX21, TBX3, TCF3, TCL1A, TERT, TIGIT, TNFAIP2, TNFRSF1B, TRAF1, TRAF4, TRIB2, TXNIP, ZFP42, ZFX, ZIC3

Column: media-4.xlsx-CD4_T_Cell_Signatures-Activation; media-4.xlsx-CD8_T_Cell_Signatures-Activation; media-4.xlsx-Innate_T_Cell_Signatures-Activation
Caption: MAF, and both scored highly for a Tfh cell gene signature (Figure 2C,D, S4C, **Table S3**)
Genes (469): ABL1, ADA, ADAM17, ADAM8, AGER, AIF1, AIRE, AKT1, ANXA1, AP3B1, AP3D1, APBB1IP, ARG1, ARG2, ATG5, ATP7A, AZI2, B2M, BAD, BATF, BAX, BCL10, BCL11B, BCL2, BCL3, BCL6, BMP4, BTLA, BTN2A2, BTN3A1, CAMK4, CARD11, CASP3, CASP8, CAV1, CBFB, CBLB, CCDC88B, CCL19, CCL2, CCL21, CCL5, CCND3, CCR2, CCR6, CCR7, CCR9, CD151, CD160, CD1C, CD1D, CD2, CD209, CD24, CD27, CD274, CD276, CD28, CD300A, CD3D, CD3E, CD3G, CD4, CD40LG, CD44, CD46, CD47, CD5, CD55, CD6, CD7, CD70, CD74, CD80, CD81, CD83, CD86, CD8A, CD8B, CDC42, CDH26, CEACAM1, CEBPB, CGAS, CHD7, CLC, CLEC4A, CLEC4G, CLEC7A, CLPTM1, CORO1A, CR1, CRTAM, CSK, CTLA4, CTPS1, CTSL, CXADR, CYP26B1, CYRIB, DDOST, DLG1, DLG5, DLL4, DNAJA3, DOCK2, DOCK8, DPP4, DROSHA, DTX1, DUSP10, DUSP3, EBI3, EFNB1, EFNB3, EGR1, EGR3, EIF2AK4, ELF4, ENTPD7, EOMES, EPO, ERBB2, F2RL1, FADD, FANCA, FANCD2, FCER1G, FCGR2B, FGL1, FGL2, FKBP1A, FKBP1B, FLOT2, FOXJ1, FOXN1, FOXP1, FOXP3, FUT7, FYN, FZD5, FZD7, GATA3, GBA1, GLI2, GLI3, GLMN, GNRH1, GPAM, GPHRA, GPHRB, GPNMB, GPR183, GRAP2, GRB2, GSN, HAVCR2, HES1, HFE, HHLA2, HLA-A, HLA-DMB, HLA-DOA, HLA-DPA1, HLA-DPB1, HLA-DRA, HLA-DRB1, HLA-DRB3, HLA-E, HLA-G, HLX, HMGB1, HSPD1, HSPH1, ICAM1, ICOS, ICOSLG, IDO1, IFNA1, IFNA10, IFNA13, IFNA14, IFNA16, IFNA17, IFNA2, IFNA21, IFNA4, IFNA5, IFNA6, IFNA7, IFNA8, IFNB1, IFNE, IFNG, IFNK, IFNL1, IFNW1, IGF1, IGF2, IGFBP2, IHH, IL10, IL12A, IL12B, IL12RB1, IL15, IL18, IL18R1, IL1A, IL1B, IL2, IL20RB, IL21, IL23A, IL23R, IL27, IL27RA, IL2RA, IL36B, IL36R, IL4, IL4R, IL6, IL6R, IL6ST, IL7, IL7R, INS, IRF1, IRF4, ITGAL, ITK, ITPKB, JAG2, JAK3, JAML, JMJD6, KAT2A, KIF13B, KIT, KLRC1, KLRC4-KLRK1, KLRK1, LAG3, LAPTM5, LAT, LAX1, LCK, LCP1, LEF1, LEP, LEPR, LFNG, LGALS1, LGALS3, LGALS7B, LGALS9, LGALS9B, LGALS9C, LIG4, LILRB1, LILRB2, LILRB4, LMBR1L, LMO1, LOXL3, LRRC32, LY9, LYN, MAD1L1, MAFB, MALT1, MAP3K8, MAPK8IP1, MARCHF7, MDK, METTL3, MICA, MICB, MR1, MSN, MTOR, MYB, MYH9, NCAPH2, NCK1, NCK2, NCKAP1L, NCSTN, NDFIP1, NFATC2, NFKBID, NFKBIZ, NHEJ1, NKAP, NKX2-3, NLRC3, NLRP3, NOD2, NRARP, PAG1, PAK1, PAK2, PAK3, PATZ1, PAWR, PAX1, PCK1, PDCD1, PDCD1LG2, PDPK1, PELI1, PIK3CA, PIK3CD, PIK3CG, PIK3R1, PIK3R6, PKNOX1, PLA2G2D, PLA2G2F, PNP, PPP3CA, PPP3CB, PRDM1, PRDX2, PRELID1, PREX1, PRKAR1A, PRKCQ, PRKCZ, PRKDC, PRNP, PRR7, PSEN1, PSMB10, PSMB11, PTGER4, PTPN11, PTPN2, PTPN22, PTPN6, PTPRC, PYCARD, RAB27A, RAB29, RABL3, RAC1, RAC2, RAG1, RAG2, RARA, RASAL3, RASGRP1, RC3H1, RC3H2, RELB, RHOH, RIPK2, RIPK3, RIPOR2, RORA, RORC, RPL22, RPS3, RPS6, RSAD2, RUNX1, RUNX3, SART1, SASH3, SCGB1A1, SCRIB, SDC4, SELENOK, SEMA4A, SFTPD, SH3RF1, SHH, SIRPA, SIRPB1, SIRPG, SIT1, SLA2, SLAMF6, SLC11A1, SLC46A2, SLC7A1, SMAD3, SMAD7, SOCS1, SOCS5, SOCS6, SOD1, SOS1, SOS2, SOX12, SOX13, SOX4, SP3, SPINK5, SPN, SPTA1, SRC, SRF, STAT3, STAT5B, STK11, STOML2, SYK, TARM1, TBX21, TCF7, TCIRG1, TESPA1, TFRC, TGFBR2, THEMIS, THY1, TIGIT, TIPE2, TMEM131L, TMEM98, TMIGD2, TNFRSF13C, TNFRSF14, TNFRSF18, TNFRSF1B, TNFRSF21, TNFRSF4, TNFSF11, TNFSF13B, TNFSF14, TNFSF18, TNFSF4, TNFSF8, TNFSF9, TOX, TP53, TRAF6, TREML2, TREX1, TSC1, TWSG1, VAV1, VCAM1, VNN1, VSIG4, VSIR, VTCN1, WAS, WDFY4, WNT1, WNT4, XBP1, XCL1, YES1, ZAP70, ZBTB1, ZBTB16, ZBTB7B, ZC3H12A, ZC3H8, ZFP36L1, ZFP36L2, ZFPM1, ZMIZ1, ZNF683, ZP3, ZP4

Column: media-4.xlsx-CD8_T_Cell_Signatures-Exhaustion
Caption: MAF, and both scored highly for a Tfh cell gene signature (Figure 2C,D, S4C, **Table S3**)
Genes (8): CTLA4, ENTPD1, HAVCR2, ITGAE, LAG3, LAYN, PDCD1, TIGIT

Column: media-4.xlsx-CD8_T_Cell_Signatures-Trm
Caption: MAF, and both scored highly for a Tfh cell gene signature (Figure 2C,D, S4C, **Table S3**)
Genes (8): CCR6, CD69, CD7, GAPDH, IL7R, ITGAE, XCL1, ZNF683

Column: media-4.xlsx-Innate_T_Cell_Signatures-MAIT_TCR_source1
Caption: MAF, and both scored highly for a Tfh cell gene signature (Figure 2C,D, S4C, **Table S3**)
Genes (126): ACTN1, AGMAT, AGRN, AK4, ANKRD33B, ARHGAP31, ASB2, BACH2, BATF3, BCAT1, BCL2A1, BHLHE40, BTG2, C2CD4A, CCL20, CCL3, CCL3L1, CCL4, CCL4L1, CCL4L2, CCR4, CD69, CD82, CD83, CENPM, CHAC1, CLIC4, CRTAM, CSF1, DNAJB5, DUSP4, DUSP5, EBI3, EGR1, EGR2, EGR3, EPAS1, ESPL1, FAM167A, FBXO27, FCGBP, FEZ1, FURIN, GNG4, GPT2, HIC1, HIVEP3, HOXB9, HPDL, ICAM1, ID3, IER3, IL21R, IL23R, IL2RA, IRF4, IRF8, KLF10, LAYN, LIF, LINGO4, MAFF, METTL1, MFSD2A, MKX, MTHFD1L, MYB, MYO1B, NAMPT, NAPSA, NCS1, NDFIP2, NFKB1, NFKB2, NFKBIA, NFKBID, NINJ1, NR4A1, NR4A2, NR4A3, PKM, PMAIP1, POU2F2, PSAT1, PTPN6, PTPN7, RASGRP2, RBPJ, REL, RELB, RGS16, SDC4, SEMA7A, SERPINE2, SGK1, SGPP2, SHF, SHMT2, SLC1A5, SLC41A2, SLC43A2, SLC6A9, SMS, SNX9, SPHK1, SPRED2, SPRY2, SPRY4, STX11, TAGAP, TMEM217, TNF, TNFRSF13C, TNFRSF18, TNFRSF4, TNFRSF9, TRAF1, TRAF4, TRIB1, ULBP1, UTS2, VDR, VEGFA, WARS1, ZBED2, ZFHX2

Column: media-4.xlsx-Innate_T_Cell_Signatures-MAIT_Cytokine_source1
Caption: MAF, and both scored highly for a Tfh cell gene signature (Figure 2C,D, S4C, **Table S3**)
Genes (582): AARS1, ABTB2, ACO2, ACOT7, ACTN1, ACTR3, ACVR1B, ADAM19, ADM2, ADPRH, ADSL, AGK, AGMAT, AK2, AK4, AKR1A1, ALYREF, ANAPC10, ANKRD33B, ANXA2, ARCN1, ARF4, ARHGAP31, ARID3A, ARID5B, ARPC5L, ARRB2, ARSB, ATF3, ATF4, ATP1B3, ATP2A2, ATP6V0B, ATP6V1C2, B4GALT2, B4GALT5, BAK1, BATF, BATF3, BCAT1, BCL2, BCL2A1, BCL2L1, BCL3, BHLHE40, BLM, BOLA2B, BOLA3, BOP1, BTG3, BYSL, BZW1, BZW2, C1QBP, C2CD4A, CALR, CALU, CARS1, CCDC6, CCDC86, CCL20, CCL3, CCL3L1, CCND2, CCND3, CCR1, CCR4, CCT2, CCT5, CCT7, CD226, CD274, CD40LG, CD69, CD70, CD80, CD83, CDC6, CDK4, CDK6, CDKN1A, CDKN2B, CDYL2, CEBPB, CERS6, CHAC1, CHAC2, CHCHD2, CHPF, CISD1, CISH, CKS2, CLIC1, CLIC4, CLPB, CPD, CPEB4, CRELD2, CREM, CSF1, CSTF2, CTH, CTLA4, CTPS1, CTSH, CXCL16, CYCS, CYP51A1, CYTIP, DAB2IP, DCTPP1, DDIT4, DDX21, DESI1, DNAJA1, DNAJB11, DNAJB9, DNAJC25-GNG10, DNAJC3, DOCK10, DPH2, DPY19L1, DRC9, DUSP4, DUSP5, DUSP6, EBI3, EBNA1BP2, ECE2, EGR2, EHD4, EIF1, EIF2B3, EIF2S2, EIF3CL, EIF4A1, EIF4EBP1, EIF5A, EIF5AL1, ELL2, ELOC, ELOVL6, EML5, ENO1, EPAS1, EPRS1, ESF1, ESPL1, ESPN, ETF1, ETV3, ETV5, EXOSC4, FABP5, FASLG, FBXO6, FERMT2, FES, FEZ1, FICD, FKBP14, FKBP4, FLOT1, FNDC3B, FOXP3, FOXP4, FRMD4B, FTH1, FURIN, GADD45B, GALNT6, GBE1, GBP5, GCH1, GDAP1, GFPT1, GK, GNA15, GNG2, GNPNAT1, GOLT1B, GOT1, GPATCH4, GPR160, GPT2, GRPEL1, GTF2A2, GTF3C6, GTPBP4, GZMB, GZMH, H3-3B, HAPLN3, HASPIN, HAX1, HBEGF, HK2, HMGB3, HMGCS1, HMOX1, HNRNPAB, HOMER1, HOXB9, HPDL, HPRT1, HSF5, HSP90AA1, HSP90AB1, HSPA13, HSPA2, HSPA5, HSPD1, HUWE1, HYOU1, IARS1, ICAM1, ICOS, ID2, IDI1, IER3, IER5, IFNG, IFRD2, IKBIP, IL12RB2, IL15RA, IL17F, IL22, IL23A, IL23R, IL26, IL2RA, IL6ST, ILF2, INF2, INO80C, INSIG1, IRAK2, IRF4, IRF8, ITK, JAKMIP1, JMJD4, JUN, JUNB, KBTBD8, KCNN4, KGD4, KIF3B, KPNA2, LAG3, LARP4, LDHA, LDLR, LGALS1, LGALS3, LIF, LMAN1, LMNB1, LONP1, LRP8, LRRC59, LTA, LYN, LYPLA1, LYRM1, LYRM4, MAFF, MAFG, MAGOHB, MAK16, MANF, MAP3K20, MAP3K8, MAPK11, MAPK6, METRNL, METTL1, MFSD2A, MIX23, MKX, MMD, MMP25, MPDU1, MRPL1, MRPL13, MRTO4, MSC, MTHFD1L, MTHFD2, MYB, MYBL1, MYO1B, MYO1G, MZT1, NABP1, NAMPT, NANS, NARS1, NCS1, NDFIP2, NDUFAB1, NDUFAF1, NDUFAF2, NDUFV2, NEDD4, NFE2L1, NFE2L3, NFIL3, NFKB1, NFKB2, NFKBIA, NFKBIZ, NLN, NME1-NME2, NOCT, NOP10, NOP16, NPM3, NRIP3, NSMF, NUDCD1, NUDT15, NUP58, NUS1, ODC1, OSM, OSTC, OTUD6B, P2RY14, PAICS, PAK1IP1, PARVB, PCK2, PDCD1, PDGFA, PDIA6, PDK1, PFDN2, PFDN4, PFKFB3, PGAM1, PGAM4, PGK1, PHB1, PHGDH, PHLDA1, PIGW, PIM1, PIM2, PIM3, PKM, PLAUR, PLEK, PMAIP1, PMVK, PNO1, POLR3G, POMP, POP1, POU2F2, PPA1, PPIF, PPIL1, PRDM1, PRDX1, PRDX4, PSAT1, PSMB2, PSMB3, PSMB5, PSMB6, PSMC2, PSMC3, PSMC4, PSMD1, PSMD12, PSMD14, PSMD3, PSMD8, PSPH, PTGER4, PTMS, PTS, PTTG1, PUM3, PUS7, RAB29, RAB33A, RAN, RANBP1, RAP1B, RAPH1, RBBP8, RBKS, RBM8A, RCN1, RDX, RELB, RGS1, RGS16, RIOK1, RND1, RNF145, RPF2, RRAS2, RRBP1, RSL24D1, SAMSN1, SAP30, SATB1, SBNO2, SCD, SCFD2, SCML2, SDC4, SDF2L1, SEC13, SEC23B, SEC24A, SEC24D, SEC61B, SEC61G, SEH1L, SELENOI, SELENOK, SELENOS, SEMA4A, SEMA7A, SERPINE2, SESN2, SF3B5, SGK1, SH3BP5, SHMT2, SLAMF1, SLAMF7, SLC16A1, SLC16A3, SLC16A6, SLC1A4, SLC1A5, SLC25A22, SLC25A32, SLC27A2, SLC29A1, SLC2A3, SLC31A1, SLC35G2, SLC39A14, SLC3A2, SLC41A2, SLC4A10, SLC6A9, SLC7A1, SLC7A5, SLCO4A1, SLF1, SMS, SNRPB2, SNRPD1, SNRPG, SNX10, SOCS1, SOCS2, SOCS3, SOD2, SPAG1, SPC24, SPHK1, SPNS3, SPPL2A, SPRED2, SPRY4, SPSB2, SPTY2D1, SRD5A3, SREBF1, SRFBP1, SRM, SRP54, SRPRB, ST8SIA4, STARD4, STAT4, STIP1, STX11, SUB1, SURF4, SUSD1, SYP, SYTL3, TAF13, TAF1B, TANK, TAP1, TARS1, TBX21, TBXAS1, TENT5C, TFRC, THOC6, TICAM1, TIFA, TIMM10, TIMM17A, TLCD3A, TMED9, TMEM208, TMEM217, TMEM64, TMEM65, TMSB10, TNF, TNFAIP8, TNFRSF12A, TNFRSF18, TNFRSF1B, TNFRSF8, TNFRSF9, TOMM40, TP53INP2, TPI1, TPM4, TPX2, TRAF1, TRAF3IP2, TRAF4, TREML2, TRIB1, TRIB3, TRIP10, TRMT6, TSEN15, TSHZ3, TTC7B, TUBA1B, TUBA1C, TUBB2A, TUBB4B, TUBE1, TWSG1, TXN, TXNDC17, TXNRD1, UBALD2, UBE2N, UBE2S, UBXN8, UCHL3, UFM1, ULBP1, UPP1, USP12, UTP11, UTS2, VARS1, VASP, VAV1, VCP, VDAC1, VDR, VEGFA, VLDLR, WARS1, WARS2, WDR12, WIPI1, XBP1, XPO5, XRCC4, YARS1, YBX3, YRDC, YWHAE, ZBED2, ZBTB32, ZC3H12A, ZFHX2, ZNF593, ZNG1A, ZNRF1

Column: media-4.xlsx-Innate_T_Cell_Signatures-MAIT_TCR_source2
Caption: MAF, and both scored highly for a Tfh cell gene signature (Figure 2C,D, S4C, **Table S3**)
Genes (663): ABCA1, ABCE1, ACR, ACSL1, ACSL4, ACSL6, ACTN1, ADAM19, ADO, AEBP1, AGMAT, AGO2, AHCY, AIMP2, AK2, AKAP1, AKAP13, AMD1, AMN, ANKRD13B, ANKRD37, AP3M2, AREG, ARF4, ARHGEF2, ARID5A, ARID5B, ARL5B, ARMC6, ARNT2, ASNS, ASPNAT, ATAD3A, ATAD3B, ATF3, ATF4, ATF5, ATG101, ATP13A3, ATP1B3, B3GNT5, B4GALT2, BACH2, BAG3, BAIAP2, BATF, BATF3, BCL2A1, BCL2L1, BEND3, BHLHE40, BIRC3, BOP1, BRIX1, BTG2, BTG3, BYSL, BZW2, C1QBP, C21orf91, C2CD4A, C2CD4B, CAMKK2, CBARP, CBLB, CCDC86, CCDC9, CCL18, CCL19, CCL20, CCL3, CCL3L3, CCL4, CCND2, CCR4, CCT2, CCT3, CCT5, CD160, CD200, CD226, CD274, CD300LB, CD38, CD40LG, CD69, CD72, CD83, CDC50B, CDK4, CDK6, CDKN3, CELSR3, CEMIP2, CENPN, CENPV, CERS6, CHAC1, CHKA, CHSY1, CKS2, CLEC2D, CLN6, CMC2, CMSS1, COA7, COLEC12, COPRS, CPA3, CPD, CPXM1, CRIM1, CRTAM, CSF1, CSF2, CSRNP1, CTH, CTLA4, CTNNA1, CTPS1, CXCL9, CYCS, CYP27B1, DCAF13, DCAF4, DCTPP1, DCUN1D5, DDIT4, DDX10, DDX21, DDX31, DDX49, DESI1, DHODH, DHX33, DHX37, DIMT1, DKC1, DNAAF3, DNAJB5, DNAJB9, DOT1L, DPH2, DRC9, DUS3L, DUSP2, DUSP4, DUSP5, DUSP6, DYNLT4, DYRK3, EBNA1BP2, ECE1, ECEL1, EDARADD, EEF1E1, EFR3B, EGR2, EGR3, EHD4, EIF2S1, EIF3B, EIF3J, EIF4A1, EIF4A3, EIF4G1, EIF5A, EIF5B, EPOP, ETF1, ETV5, EXOSC4, FABP5, FAM184A, FASLG, FCRL3, FCRLA, FES, FEZ1, FGFR1OP2, FKBP4, FNDC3B, FOSB, FOSL1, FOSL2, FOXP4, FRMD4B, FUNDC2, FURIN, GABPB1, GADD45A, GADD45G, GAREM2, GBP2, GEM, GEMIN4, GFOD1, GIPR, GLB1L2, GNA15, GNG4, GNL2, GNL3, GPATCH4, GPD2, GPR171, GPR18, GPR183, GPSM1, GPT2, GRAMD1B, GRPEL1, GRWD1, GTPBP4, GZMB, GZMH, H2AX, H3-3B, HAPLN3, HAVCR2, HEATR1, HECTD2, HELZ2, HIF1A, HIVEP3, HK2, HMX3, HNRNPAB, HOMER1, HOXB5, HOXB6, HOXB9, HPDL, HSF5, HSP90AB1, HSPA13, HSPA8, HSPA9, HSPBP1, HSPD1, HSPE1, HSPH1, HYPK, IARS1, ICAM1, ICAM5, ICOS, ID2, IDH3A, IDO1, IER3, IFITM10, IFNG, IFRD2, IGF2R, IGFN1, IKBIP, IKZF2, IL10, IL12RB2, IL13, IL15RA, IL17A, IL17F, IL1RN, IL2, IL21, IL21R, IL22, IL23A, IL26, IL2RA, IL2RB, IL3, IL4I1, IL4R, IL6ST, ILDR2, IMP4, IPO4, IRF4, IRF8, ISG20, ISM1, ISOC2, ITK, JARID2, JUNB, JUND, KBTBD8, KCNH4, KCNK15, KCNK5, KDM6B, KIF3B, KLF16, KLF5, KLF9, KLHL15, KLRC1, KLRD1, KPNA2, KSR1, LAG3, LAMP3, LARP1, LARP4, LAYN, LIF, LINGO4, LIPG, LRFN5, LRRC59, LRRC8B, LTA, LTV1, MAF, MAK16, MALT1, MAMLD1, MAP3K8, MAT2A, MCOLN2, MCTP2, METRNL, METTL1, MFSD2A, MMD, MRPL12, MRPL3, MRPL32, MRPS17, MRTO4, MTFP1, MTHFD1L, MTHFD2, MYBBP1A, MYC, NAB2, NABP1, NAMPT, NANS, NARS1, NCBP2, NCS1, NDFIP2, NDUFAF4, NEDD9, NETO2, NFE2L2, NFKB1, NFKBIA, NFKBID, NFKBIZ, NHP2, NIFK, NINJ1, NIP7, NIPAL4, NLE1, NLN, NLRP6, NME1, NOC2L, NOCT, NOL6, NOLC1, NOP10, NOP16, NOP2, NOP56, NOP58, NPM3, NR4A1, NR4A2, NR4A3, NRARP, NT5DC3, NTRK1, NUCLEOLIN, NUDT11, NUDT15, NUP188, ODC1, OSBPL3, OSM, OTUD4, P2RX1, PA2G4, PAICS, PAK1IP1, PARK7, PCK2, PDCD1, PDF, PDGFA, PDHA1, PDIA5, PEAK1, PELI1, PELP1, PER2, PES1, PEX5, PFDN2, PGAM1, PGAP1, PGGHG, PHLDB1, PIGV, PIK3AP1, PIM3, PISD, PITPNM2, PLAGL1, PLAGL2, PLEK, PLEKHG1, PLK3, PLSCR1, PLXNA1, PMAIP1, PMM2, PNO1, PNPT1, POFUT1, POLD2, POLR1A, POLR1B, POLR1C, POLR1G, POLR3C, POLR3H, POP1, POU2AF1, PPA1, PPARGC1B, PPAT, PPP1R15B, PPRC1, PRDM1, PRDX4, PRELID3B, PRF1, PRNP, PRR22, PSAT1, PSMA2, PTPN1, PUM3, PUS1, PUS7, PXDC1, PYCR1, QTRT2, RAB27A, RAB8B, RAI2, RAN, RASD1, RASGEF1B, RASSF5, RBBP8, RBKS, RCL1, RCN1, RDH10, REL, REM1, RGCC, RGS16, RHEB, RHOG, RILPL2, RIN3, RIOK1, RIOX2, RNF152, RORC, RPF2, RPL22L1, RPP40, RPS14, RRAD, RRP1, RRP12, RRP15, RRP9, RRS1, RSL24D1, SACS, SAMD4A, SAT1, SDCBP, SEC61A1, SELENOI, SEMA4A, SEMA7A, SERBP1, SERPINB7, SERPINB9, SERPINE2, SERTAD1, SESN2, SFPQ, SFXN4, SGPP2, SHMT2, SIAH2, SIPA1L1, SIPA1L2, SLA, SLAMF1, SLAMF7, SLAMF8, SLC16A1, SLC1A5, SLC24A3, SLC25A19, SLC25A22, SLC25A33, SLC27A2, SLC29A1, SLC2A3, SLC39A14, SLC3A2, SLC41A1, SLC43A3, SLC5A6, SLC6A9, SLC7A1, SLC7A2, SLC7A5, SLIRP, SLX9, SMN1, SMN2, SMOX, SMYD5, SNAI1, SNRPD1, SNX8, SNX9, SOCS2, SOCS3, SOD2, SPAG1, SPAG5, SPHK1, SPRY1, SPRY2, SRFBP1, SRM, SRPRB, SRRT, SRSF6, SRSF7, STAP1, STARD4, STAT3, STAT5A, STAU1, STEAP1, STRIP2, STX11, SUV39H2, SYTL3, TAF13, TAF4B, TAGAP, TAMALIN, TARS1, TBL3, TBX21, TDG, TESK1, TESPA1, TFB2M, TFRC, TGIF1, TIMM10, TIMM23, TIMM8A, TIMM9, TLCD1, TMED5, TMEM64, TMEM70, TMEM88, TNF, TNFAIP2, TNFAIP8, TNFRSF10A, TNFRSF13C, TNFRSF18, TNFRSF1B, TNFRSF4, TNFRSF8, TNFRSF9, TNFSF9, TNIP3, TOMM34, TOMM40, TOP1, TP53INP2, TPST1, TRAF4, TRAP1, TRIB1, TRIM36, TRIP13, TRMT1, TRMT10C, TRMT6, TRMT61A, TSLP, TSR1, TTLL12, TUBA1B, TUBA1C, TUBE1, TWIST1, TXNDC5, UAP1, UBE2F, UCK2, ULBP1, URB1, URB2, UTP15, UTP4, UTP6, VDR, VEGFA, VMP1, VWCE, WARS1, WARS2, WDR12, WDR3, WDR36, WDR43, WDR74, XBP1, XCL2, XIRP1, YES1, YRDC, ZBED2, ZBTB10, ZBTB21, ZC3H8, ZDBF2, ZDHHC9, ZEB2, ZFP36L1, ZNF165, ZNF410, ZNF593, ZNF749, ZNFX1, ZNRF3, ZSWIM6
